Gene lists read by software from the paper's tables and supplementary files (Rummagene). Names were converted to human gene symbols, whatever the organism studied; row order is not kept.

Genes (6): ANKAR ARSA BCAP31 LRP1B NCKAP5 SORBS1
Column: 1774.nxml-Table_2-Strand

Paper: PMC11610602
